Gene lists read by software from the paper's tables and supplementary files (Rummagene). Names were converted to human gene symbols, whatever the organism studied; row order is not kept.

Genes (9): IL10 IL1B IL4 IL6 LTA PTGS1 PTGS2 TGFB1 TNF
Column: pone.0046179.s008.doc-0-SNP_ID
Caption: showed no differences in OS among the different gene variants evaluated in the study (**Table S4**)  Overall survival analysis and gene polymorphisms according to the location and histological subtype of the tumor. (DOC)  Click here for additional data file

Paper: PMC3460851
